Paper: PMC2722766
Source: Rummagene, which extracts columns of genes from supplementary tables. Genes are given as human symbols even where the study used another organism, and not in the table's order.

Column: zjw1959.nxml--Gene
Caption: 157 were plasma membrane proteins including 19 of the 26 identified by flow cytometry (**Table I**)  Differential expression levels of plasma membrane proteinsProteins down-regulated 2-fold or more are printed in bold; L:H gives the protein ratios of control to MARCH9-expressing cells; TM gives the number of transmembrane regions with “Lipid” indicating a lipid anchor, GPI indicating a glycosylphosphatidylinositol anchor, and “Peri” indicating a peripheral membrane protein; H:L is the protein ratio of MARCH9 to control cells; S.D. is the standard deviation of this ratio; coverage gives the percentage of precursor protein covered by peptides analyzed; UniProt accession numbers are given; “Pep” is the number of unique peptides used for identification, and “quant” is the number of independently quantified peptides used to calculate the H:L ratio and S.D.; underlined proteins were previously examined by flow cytometry. NA, not applicable. LDLR, low density lipoprotein receptor; PODXL, podocalyxin-like; FLVCR, feline leukemia virus subgroup C cellular receptor; LCAP, lung carcinoma-associated protein; LSR, lipolysis stimulated lipoprotein receptor; PAF, platelet-activating factor; LCK, lymphocyte-specific protein tyrosine kinase; NCSTN, nicastrin and CYBB, cytochrome b-245 heavy chainMPZL1KCP2aATP1B3 (CD298)HLA-DRJAM1SLC7A5 (CD98lc)Syntaxin6MARCS2aSLC12A2SLCO3A1aCD316EDG5SLC4A7NRP2ATP13A3PTPRC (CD45)CD55SLC43A/LAT3Tetraspanin14CD70PTPRSRAB14SLC16A7/MOT2aHLA-BCD147StomatinATP7AaRGS19SLC1A1PresenilinCD19LSRHLA-DPNCKAP1LAT2B1/PMCA1TMM33EVI2AaSLC19A1SLC1A5AT2B4/PMCA4SLC2A5SLC2A1SLC4A2REEP5aSCAMP2VAMP3aSLC43A3MRP1/ABCC1CD100VAMP2CD47CD48CLDN1CD74CD166SynaptogyrinCD38SLC25A5ATP1A1CD18SYPL1SIT1PLSCR1aSyntaxin7CD20CD72CD37CD45-APEmbiginCD11aCD275CD79aaSLC44A2CD53SCAMP1CXCR4 (CD184)aHLA-EPLP2
Genes (43): ADAM10, ATP1A3, BST2, CD180, CD22, CD58, CD63, CD81, CDC42, CEMIP2, CR2, CYBB, EVI2B, FAS, FCRL2, GNA11, HLA-A, HLA-DQA1, HLA-DQB1, ICAM2, ITGB1, KLRK1, LAT2, LCK, LDLR, MARCKSL1, MME, NCSTN, PAG1, PTPRA, SCARB1, SLC16A1, SLC1A4, SLC29A1, SLC3A2, SLC44A1, SLC5A6, SLC7A1, SNAP23, SNAP29, TFRC, TNFRSF10A, VAMP8

Column: zjw1959.nxml--Gene_1
Genes (51): ALCAM, ATP13A3, ATP1A1, ATP1B3, BSG, CD19, CD37, CD38, CD47, CD48, CD53, CD55, CD70, CD72, CD74, CLDN1, F11R, HLA-B, HLA-DPB1, HLA-E, ICOSLG, IGSF8, ITGB2, LSR, MPZL1, NCKAP1L, NRP2, PLP2, PTPRCAP, PTPRS, RAB14, RGS19, S1PR2, SCAMP1, SCAMP2, SEMA4D, SIT1, SLC12A2, SLC19A1, SLC1A1, SLC1A5, SLC25A5, SLC2A1, SLC2A5, SLC43A3, SLC44A2, SLC4A2, SLC4A7, SLC7A5, SYPL1, VAMP2

Column: zjw1959.nxml--SILAC_MS_MS
Genes (12): CEMIP2, FCRL2, HLA-DQA1, HLA-DQB1, ICAM1, LILRB1, NDP, PTPRA, PTPRF, PTPRJ, SLAMF1, VAMP8
